Paper: PMC11167256
Gene lists read by software from the paper's tables and supplementary files (Rummagene). Names were converted to human gene symbols, whatever the organism studied; row order is not kept.

Column: mmc2.docx-0-Gene_symbol
Genes (96): OFD1 ARL6 TMEM237 XPNPEP3 DYNC2I1 IFT140 TTC8 FAN1 CPLANE1 DDX59 TTC21B EVC2 HOXB6 CEP290 TBC1D32 PKHD1 MAPKBP1 TMEM107 TMEM138 BBS4 PDE6D MKKS KIF14 GLIS2 NEK1 CCDC28B CEP164 CEP41 TMEM216 IFT81 WDR19 ARL13B ALMS1 AHI1 C2CD3 SDCCAG8 IFT57 INPP5E NEK8 IFT43 KIF7 ANKS6 IQCB1 UMOD TMEM231 CEP120 IFT80 MKS1 WDR35 NPHP1 TMEM67 EVC BBS1 BBS10 LZTFL1 BBS5 DYNC2I2 POC1B INVS B9D1 USH2A IFT27 TRIM32 KIAA0586 DCDC2 HOXA4 ZNF423 TCTN3 IFT52 BBS2 KIAA0753 BBIP1 PIK3R4 NPHP3 CSPP1 DYNC2H1 TCTN2 SLC41A1 KATNIP CC2D2A BBS7 CEP83 BBS9 SCLT1 IFT172 WDPCP NPHP4 BBS12 TCTN1 IFT122 HSD17B4 CEP104 TXNDC15 IFT54 RPGRIP1L B9D2

Column: mmc2.docx-0-Alias
Genes (72): CEP41 IFT172 NPHP1 PIK3R4 TRIM32 NEK8 TTC8 WDPCP KIF7 BBS4 BBS2 RPGRIP1L DYNC2H1 DYNC2I2 IFT80 IQCB1 AHI1 KATNIP ANKS6 TCTN1 XPNPEP3 SDCCAG8 TMEM107 ARL13B CEP83 KIF14 WDR19 BBS1 TCTN3 LZTFL1 GLIS2 NEK1 MKS1 BBS12 DYNC2I1 INPP5E IFT43 C2CD3 INVS CEP164 CPLANE1 ARL6 CSPP1 WDR35 TMEM67 PDE6D TMEM237 BBS5 ZNF423 KIAA0586 BBS9 B9D2 MAPKBP1 IFT122 BBIP1 TMEM231 DDX59 FAN1 DCDC2 CEP290 PKHD1 BBS7 MKKS CEP120 TTC21B CC2D2A B9D1 IFT81 TCTN2 CEP104 BBS10 IFT140

Column: mmc3.docx-0-Gene_symbol
Genes (84): KCNJ10 AGTR1 EYA1 LRIG2 SLC34A3 BSND NHERF1 COL4A4 SLC4A1 REN CYP24A1 WNK1 SLC3A1 SLC2A2 GATA3 WNT4 SOX17 NRIP1 SIX2 TBX18 HNF1B SLC12A1 OCRL HPSE2 AGT ITGA8 SCNN1B CLDN19 ATP6V1B1 AVP NR3C2 HOGA1 SIX5 ANOS1 POC1A ETV4 GNA11 SLC34A1 WNK4 COL4A3 KCNJ1 VDR DSTYK PAX2 FREM1 GRHPR CLDN16 CYP27B1 XDH SLC26A1 SLC7A9 CTNS RERE CRB2 SLC7A7 ATP6V0A4 FREM2 ATXN10 SALL1 CLCNKB CASR BMP7 SIX1 AGXT ACE SLC6A19 SLC4A4 FRAS1 CLCN5 FGF20 MUC1 GRIP1 TRPM6 SCNN1A EGF SCNN1G SLC12A3 HNF4A MMAA AVPR2 AQP2 SLC26A6 FXYD2 COL4A5

Column: mmc4.docx-0-Gene
Genes (22): BBS12 AHI1 BBS2 INVS TMEM231 SDCCAG8 PKD1 INPP5E MKKS CEP290 PKD2 IFT27 BBS7 WDR19 IFT172 ANKS6 BBS4 PKHD1 NPHP1 IQCB1 NPHP3 NPHP4

Column: mmc5.docx-0-Gene
Genes (6): AGXT HNF1B COL4A3 COL4A5 PAX2 RMND1

Column: mmc6.docx-0-Genes
Genes (13): TRPM4 DRC11 TFCP2L1 ZNF679 NTN5 DEGS1 RHPN1 TNS1 NHSL2 GPR63 GPRC6A MEAK7 GLOD5
